Paper: PMC6185813
Gene lists read by software from the paper's tables and supplementary files (Rummagene). Names were converted to human gene symbols, whatever the organism studied; row order is not kept.

Column: NIHMS952080-supplement-Table_S1.docx-0-Gene
Caption: in SLC4A1 (spherocytosis, MIM: 612653), and had family history of related disease (Table 3; **Table S1**)
Genes (18): ACTN1, ANK2, BARD1, BRCA2, CLCN1, DDX41, DSG2, KCNQ1, MC4R, MFN2, MYBPC3, PKD2, PMS2, RET, SCN4A, SCN5A, SLC22A5, SLC4A1

Column: nihms952080.nxml--Gene
Caption: missense variant in SLC4A1 (spherocytosis, MIM: 612653), and had family history of related disease (**Table 3**)  Secondary findings of enrolled parents segregated into “Clinically diagnosed”, “Notable family history and/or symptomatic”, and “Currently asymptomatic with no family history”SLC4A1SLC22A5PKD2DSG2ANK2CLCN1MFN2BRCA1BRCA2BARD1PMS2SCN4AHARSKCNQ1MYBPC3DDX41MC4RSCN5AACTN1MSH2RET
Genes (21): ACTN1, ANK2, BARD1, BRCA1, BRCA2, CLCN1, DDX41, DSG2, HARS1, KCNQ1, MC4R, MFN2, MSH2, MYBPC3, PKD2, PMS2, RET, SCN4A, SCN5A, SLC22A5, SLC4A1
